Paper: PMC7574992 (part 1 of 2)
Gene lists read by software from the paper's tables and supplementary files (Rummagene). Names were converted to human gene symbols, whatever the organism studied; row order is not kept.

Column: 41421_2020_225_MOESM2_ESM.xlsx-Supplementary_Table_S2-gene
Caption: COVID-19 patients (Fig. 1a). The metadata of these patients is listed in Supplementary Table **S1**  Supplementary Tables
Genes (477): EIF2AK2, IRF2BP2, RFX2, H4C3, PHC2, C12orf57, PLK3, CCDC85B, DDX60L, KLF10, YPEL5, PGD, KLF6, TMEM154, IFITM3, RIPOR2, NME2, ICAM1, HIF1A, TMEM167A, MGST1, RBM39, LGALS2, TYMP, MT-ND4, CYTH4, IL1B, RELT, NLRP1, NKG7, GAS7, HLA-DMA, PLAUR, RGCC, KLF3, CEBPB, EEF1G, LDLR, MT-ND6, EEF2, ATP5ME, LIMD2, RPS20, CIITA, HLA-DQA1, IL10RA, TNF, CTSS, SERPINB1, ARF6, NDUFA11, IER2, UBE2J1, MCEMP1, ATP6V0E1, NDUFB1, IER5, TPT1, ALOX5AP, ATF3, STK17B, PLBD1, GADD45B, RASA4, B2M, OAS3, PKM, NXT1, ADAR, NFKBID, FGL2, MX1, CTSB, OAS1, GSR, EIF1, HLA-A, SF1, LY96, WASHC1, TRAPPC5, RPL6, S100A9, FPR1, TCF25, RPLP1, FLT3, FOSB, POMP, ROGDI, TNFRSF1B, GPBAR1, PRRC2C, RPL17, CD99, RPS3A, PTCH2, COX6C, IFIT3, NBPF14, SUB1, NAMPT, S100A4, MT-CO2, CCL3, CYBA, IL1R2, RASSF4, CCL4, TMEM123, HLA-DQB1, JAML, NDUFB9, COX7B, TMBIM6, RPL10, MRPS24, GLRX, DUSP2, ENO1, SAMSN1, RHOB, RPS23, TMBIM4, TCIRG1, IFI44, ID1, KLF9, SLC16A3, ALDH2, SAT2, GNG5, WARS1, NINJ1, UBE2L6, BID, CSF3R, HADHA, OAS2, CD74, TMEM176A, OASL, RPS27L, AIF1, LILRB1, MT1X, NLRP3, MARCKS, LTA4H, PIGX, ALDH1A1, SERTAD2, H1-4, RNASE6, TMT1A, PSME2, RGS2, SEC61B, EEF1A1, MT1F, CLU, AP1S2, HSPA1A, MID1IP1, CDKN2D, ISG15, CTSD, YTHDC1, RNASE1, BCLAF1, IFI35, HLA-C, ZBTB43, PIM3, CTSH, RPL41, KLF4, PRMT2IP, OSBPL8, PCBP2, EIF4B, COXFA4, ITM2B, CSNK2B, RNF145, EIF5A, TBCA, MIDN, DDX3X, PLEKHO1, ANXA6, HLA-DRA, TOMM7, RPS10, IFITM2, PLEK, SORL1, ISG20, DRAP1, TIMP1, SEPTIN9, RPS18, IRF1, ITGAX, MTARC1, CES1, SGK1, HSPA8, PSAP, PPDPF, REL, UQCRQ, CMPK2, BTG1, JMJD1C, ACTB, MT-ND3, NBPF26, TXNIP, RPS4Y1, CNIH4, RPL15, XAF1, SRSF5, ATP5PD, LCP1, MT-CO1, PNRC1, ATP5MJ, SAT1, CD163, RACK1, VAMP5, RNASET2, KDM6B, NDUFA1, CXCL8, ZDHHC1, SAP30, A1BG, EAF1, HRH2, H2AJ, PLSCR1, ACSL1, CBX6, DUSP6, S100A8, S100A6, DDX21, VCAN, THBS1, PER1, RNASEK, SPI1, CTNNB1, IFI27L2, BHLHE40, EIF3L, RPL26, MT2A, JUND, CREG1, DDIT4, DNAJC15, MAN2B1, PLAC8, PAK1, SERPINA1, CEBPD, ATP5MK, NDUFA3, PPP1R15A, CLEC4A, RPS4X, PSMA6, FCGRT, ANXA2, CD63, IRF7, CRIP1, NFKBIA, SIRAL2, RPL13A, FOS, RPL28, MT-ATP8, EEF1B2, MT-CO3, PPIF, G0S2, RPL7A, DUSP1, LGALS3BP, DBI, FKBP5, IFNGR2, RPL23A, LDHA, IRS2, TMEM176B, OTOF, CXCR4, GSTP1, ETV6, SERPING1, ITGAM, TMEM107, TGFBI, ADAMTS2, SH3BGRL3, MYL6, NFE2, ZEB2, IFI27, NAA10, FUS, PSENEN, AKAP9, STXBP2, ROMO1, RAB11FIP1, ZNF106, MCL1, ARGLU1, MT-ND1, DYNLL1, RIOK3, IFITM1, GCA, NFKB2, PTGER2, MYL12A, ARPC5L, SPAG9, SIGLEC1, RPS16, CRTAP, PTP4A2, AHR, LGALS3, BCL3, UBALD2, ITGAL, SULT1A1, PABPC1, CAMKK2, BCL2A1, ID2, UBE2V1, TLE3, RCSD1, CD300E, LGALS1, STAB1, CMTM3, C1orf162, CCR2, MT-ND4L, SQSTM1, RPL10A, CD37, ZFP36, TAOK1, HLA-E, TENT5A, NFKBIZ, IFI6, CDKN1A, LSP1, CD4, RPS17, EPSTI1, ITGA4, ARPC1B, HMOX1, PSME1, WDR74, CD83, TUBA1A, HLA-DPB1, HLA-DMB, EIF3A, U2AF1, CD53, MBP, NDUFB3, IER3, RPS26, MX2, JUNB, MT-CYB, FTH1, ORAI2, HLA-F, RELB, PTPRE, S100A12, WSB1, GAPDH, ZNF385A, TRA2B, NAP1L1, ARL4A, RPS14, SOCS3, BTG2, SERF2, EIF3E, NDUFS5, MYADM, IFI30, PDE4B, PID1, CCL4L2, TSC22D3, TAGAP, RPL3, RNASE2, UBE2D1, TXN, CCNI, POU2F2, DPEP2, RNF213, HMGB2, RPLP0, CD164, RBP7, NRROS, SOD2, ZFP36L2, HLA-DPA1, CIMAP1B, UBC, RPL27A, RPL4, ACTG1, MT-ATP6, LRP1, TNFAIP2, VASP, AHNAK, LY6E, TCN2, BLVRA, HLA-DRB1, CWC25, ATP2B1, AGFG1, NDUFA13, IFI44L, EREG, FTL, RETN, JUN, RPL5, RPS8, TNFAIP3, PIM1, NOP10, RPS6, S100A10, ANXA1, APOBEC3A, RICTOR, SPINT2, AAK1, CCL3L1, MT-ND5, KMT2E, HLA-DRB5, CD44, RPL13, CSRNP1, SEC61G, ZFP36L1

Column: 41421_2020_225_MOESM2_ESM.xlsx-Supplementary_Table_S3-gene
Caption: COVID-19 patients (Fig. 1a). The metadata of these patients is listed in Supplementary Table **S1**  Supplementary Tables
Genes (2255): CUTA, ZFP36L2, FAAP20, SNX27, TMT1B, IFIT3, SPAG9, CES1, S100A6, NACA, RNF44, PI4K2B, GLA, HMGN3, RPL10A, HPSE, DOK2, ADAP2, APOBR, RND3, ADISSP, NDUFS5, RPS3A, SFT2D1, NDUFB11, ATP5MJ, PBDC1, AKNA, HAMP, EFHD2, S100A9, YWHAG, AVPI1, NDUFS6, PLA2G7, ARHGAP4, APOL6, NBN, CSF1, LAP3, EFR3A, LY96, TRPV2, TMEM60, ATP6V1E1, ACAP2, PSAP, G6PD, FRMD4A, R3HDM4, USP3, ATP5F1E, DHRS9, TCF7L2, HLA-DRB1, CD4, NECTIN2, ARL6IP1, COX4I1, SERPINB6, SAP30, NDUFS8, TBCA, RPL26, IDH3G, SUPT4H1, LITAF, RHOG, LY86, GLIPR1, SLC38A6, C6orf62, IL2RG, C14orf119, RTN4, PIEZO1, AKR1C3, CFD, NXF1, ATP6V1B2, ATF5, DAB2, ROGDI, OAS2, STX7, RGS1, SRRM2, H3-3B, WTAP, PPP1CB, ACAP1, TPM3, NBPF14, TMA7, APAF1, CTDSP1, TRAF3IP3, RASSF4, RPL32, ETV6, FLI1, RILPL2, QPCT, GPR183, ACOD1, PHACTR4, RPS6, WBP2, SPARC, NRIP1, RPL23, PGAM1, CPVL, ERO1A, SELL, UNC5B, RPL4, KIFC3, COA6, PNRC2, ARAP1, DNAJA1, UQCR10, UFM1, BEX3, STMN1, XIAP, RRP12, VAMP2, RAB3D, CALHM6, COX17, SLFN5, CCL3L1, PIK3AP1, RAN, SIRPA, STXBP2, DDX60, CYP1B1, HM13, MME, CTSD, UQCRB, HNRNPF, TNFSF13, NFKBIA, MT-ND2, PPP1R18, GNG5, PDIA6, CYC1, SPPL2A, RBP7, KDM7A, AGO4, SLC17A5, HNRNPUL1, MRPS18C, PNPLA2, SCIMP, HRH2, TREM1, SDC2, FXYD5, IKZF1, KLF6, ZDHHC7, TMEM91, MDH1, S100A8, FGL2, RPS10, RNF145, APOL1, SRGN, HMOX1, PMAIP1, LYL1, RAPGEF2, ELL2, NCOA4, ADM, AMDHD2, TNRC6B, NDUFA10, H3-3A, ANAPC15, PDXK, PLAUR, RPS21, CCR5, UPP1, TGIF1, HAPLN3, KMO, ATP5PD, TRAPPC5, ZMIZ1, SQSTM1, MEFV, TNFAIP3, RUNX1, PDIA4, KLF2, XAF1, ITPK1, CCDC88B, AGFG1, ADAM17, MTARC1, RPL36, KRT10, ARID5A, ZNG1B, BAG3, PML, MYL12A, ELF1, CAPNS1, TOMM20, FLOT2, LAIR1, LAT2, SEPTIN9, CLEC4E, STUB1, RPS26, HSD17B11, IL3RA, NOTCH2, MS4A4A, CTSZ, TRA2B, ACTR3, YPEL3, TMEM35B, CEBPB, AHNAK, ARHGAP10, RAB27A, RPS9, SYF2, DNAJC4, ATG3, ACO1, MT1A, MNDA, EIF3M, FNDC3A, PPP1R15A, RPS25, ADPRS, H2AZ2, SPN, APOBEC3A, DDIT3, TDP2, COMMD9, MAP3K3, EIF4A3, DDX24, RASGRP2, CYB5A, IL6, ALAS1, MT1H, EAF1, RAB32, PLAC8, RPL13A, SSBP4, RPS15, RALGDS, WIPF1, EVI2B, CEBPA, UFC1, BST1, MSRB1, EEA1, RHOA, GPRIN3, TKT, LRPAP1, RPS6KA3, BCAT1, UQCRH, TOMM22, IGSF6, HDIP1, CFDP1, MCL1, CALM3, AKIP1, DNAJC15, LIMA1, HLA-C, APOL2, SLC31A1, HLA-DQB1, SP110, H2AZ1, PPIA, LILRB4, NDUFB10, SREK1, SDCCAG8, HES4, LENG8, TUBA1A, PSMA4, PLGRKT, FCGR2A, ARHGAP9, HLA-DRA, TMEM38B, COX7A2, LYSET, ALOX5, YPEL2, CYB5R4, HCAR2, SMPDL3A, LRCH4, RCBTB2, MYO1G, A1BG, CHP1, COTL1, CALR, LIMS1, DGLUCY, CFL1, SLC25A5, MT-CO3, CMTM7, LILRA2, UBE2D2, FUOM, DRAP1, CD68, SHLD1, TMEM70, POR, PSMB9, SLC11A1, MSR1, CTDSP2, PSTPIP2, FLT1, PHF21A, NABP1, RASSF2, TNFSF13B, EEF2, CREG1, RPS24, TBC1D2, TBC1D4, AK6, CDC73, MCOLN1, AMIGO2, NIBAN2, CEP350, GTF2B, PHACTR2, CH25H, WBP4, RPL8, LYZ, HLA-DRB5, MAT2B, B3GNT5, COX20, CXCL8, HSPH1, LSP1, ITGA4, CD44, FBL, COMMD6, BATF2, SNN, MFSD1, RABGAP1L, RGL1, SLC3A2, PRDX2, SGTB, DHX58, IFIT2, ADAM9, HECA, CNIH4, RABL6, PRDM1, ACTN4, SIPA1L2, GSTO1, SNX17, SIGLEC10, ATOX1, RGS10, CD38, CNBP, P2RX4, PKN1, CXCL3, PLAU, SDCBP, ARPC1B, DIAPH1, SLC38A2, POLR2L, FYN, SPOP, MAT2A, LPCAT2, HBEGF, SCAND1, FLOT1, ANKRD22, MTMR3, HVCN1, NDUFV2, GCNT1, MGAT1, PAG1, MEGF9, MT1X, ARRDC1, SDC3, SP140, CNOT1, FKBP5, VPS28, COX7C, MYL6, RPS14, RPL30, PLD3, PPM1K, SH3BGRL, SPI1, PPP1CA, HCLS1, RPL22, FTL, ZNF428, ZNF638, HADHA, STAT1, WARS1, NRAS, DPH3, TNPO1, MXD4, LGALS9, MRPL34, SLC12A9, NINJ1, PRKACA, TRIM21, NT5C3A, PPCS, PHB1, MAPK6, HK2, LMNB1, ATOSB, NRP2, PQBP1, BCAP31, PBX2, BID, CRTAP, NFE2L2, CAPN2, PPP2R2A, IQGAP1, NAPRT, ERCC1, RHOH, STAC3, CIDEB, DUSP2, RBPJ, RPL15, RASGRP4, NBPF19, SH3BGRL3, STK17A, PRDX1, HLA-F, OGFRL1, RPL38, SOD1, ALOX5AP, UBE2L3, CCDC88C, TNFRSF1A, RTN3, RIN3, PRXL2C, SPCS3, NPM1, SIVA1, MRPL27, GPBAR1, SERTAD1, KCNAB2, PTEN, FCGR3B, ITM2B, MRPS6, GCC2, CD99, UBE2L6, EMB, CD164, RUBCN, EIF3J, CDC42SE1, ANP32B, HMGB2, TSPAN4, TMEM167A, TOB1, SLC39A8, IFI6, JUN, NHERF1, CISD2, DDX21, SCP2, CHST15, DAZAP2, MT-ND1, ANKRD44, SH3BP2, WAC, RPL7, TES, PLAAT3, TACC3, TWF2, KCNN4, PTPRC, BCL6, CDC42EP3, TPD52L2, POLR2K, MDM4, NUCB1, GADD45B, PTGER2, TNFAIP8, ERP44, BNIP3L, CCR7, GLS, SGK1, N4BP1, IRAK2, EIF1, GBP2, HNMT, FCGR1A, ZC3HAV1, GID8, HEBP2, SERTAD2, P2RY6, SH3GLB1, FKBP15, TFEC, PER1, DNAJB1, FCER1G, RNASE1, PTPMT1, OXA1L, GLDN, SNRPB2, PTPN18, IL18BP, ADAMTS2, CD274, STIP1, TNFAIP6, LGALS3, RPL31, SEPTIN4, MPEG1, FOXN3, DENND1B, LYN, ISG15, DDHD1, ATP5F1C, CLEC4A, CDC37, NAMPT, HP, IL1RN, FCGRT, SLC2A6, CTNNBL1, APIP, HELZ, NAGK, ATP6V1C1, GPCPD1, BRK1, HPS5, PYURF, IRF2, MRPL18, TPP1, EMP1, PMP22, GBP5, HSPA5, CHORDC1, TSPAN3, TMSB4X, SRSF6, LIMD2, TGOLN2, INPPL1, LHFPL2, CD81, GPR137B, TCEA3, SLA, CSF3R, ICAM1, EIF3K, MPST, SIRAL2, MERTK, CLEC5A, CCDC159, COPS9, IRS2, OAS3, KDM6B, LCP1, TRIR, ATP1B3, CHD3, CTSH, ASPH, RPL21, PRMT2IP, DUSP6, LAMP1, ZBTB7A, RPL18A, ANP32A, GDF15, PSMD11, RBCK1, PGK1, PLEK, RPS7, IL17RA, PATL1, CELF1, LY6E, AKR1A1, PSTPIP1, CHST11, MS4A7, CDKN2D, COX7A2L, TMIGD3, IDH1, GRN, UBE2E3, CLNS1A, GPR65, NUDT16, ELF2, ZNF217, UBE2J1, SERPINH1, ETS2, NSA2, HEXA, TMEM50A, RTCB, MITF, SLC24A4, TMEM14C, CCL7, CPM, MOB1A, DRAM1, CCDC85B, FABP5, ITGAX, RDX, ID3, MYL12B, UBE2A, STX3, MYO1E, LCP2, S1PR4, MRPS21, C3, VSIR, PLEC, LAMP2, TMEM176A, PTP4A2, RELT, CORO1A, RPS27L, STX4, CKAP4, IMPDH1, ZFYVE16, RNASE6, NRBF2, SOD2, FPR3, RACK1, FLNA, TAGAP, EPN1, GBA1, SNX1, BIRC3, PABPN1, RHOB, TIMP1, JAML, CCL4, VASP, PFKP, VCL, SELENOS, ATP6AP2, DBNDD2, CD74, TUBA1B, MT1F, LGALS3BP, YWHAQ, OTOA, ATP5F1B, AXL, TMEM219, LIPA, SRP54, SORL1, PILRA, TMEM106A, FOXO3, FAM20C, TSC22D3, CD48, SHKBP1, NDUFB7, BLZF1, SLAMF8, SNX9, WASHC1, PPP1CC, MDK, ARGLU1, RPS11, LPIN2, TMEM71, NLRP3, TUBB6, KYNU, ARHGAP18, PPP1R9B, GRK2, HSPD1, NCEH1, ARF4, RNASE2, TYMP, FOSL2, CCL4L2, ATP5F1D, HSPA1B, MTMR11, STK17B, NCK1, RXRA, C1orf122, RPS27, M6PR, TGFBR2, WAS, EIF3E, NLRP1, NR4A3, MBNL1, SOCS1, PKD2L1, LYST, CMKLR1, GTF2I, CYP27A1, STAB1, GYPC, PEA15, ATP1B1, TSEN34, CCDC90B, CAMKK2, TMEM109, FOLR3, TMED5, MOV10, IFI35, RPS19, PHF3, RPL27A, AHSA1, APOE, HLA-DOA, MFSD12, TPMT, SSR2, NCBP2AS2, SEC62, FKBP1A, MFNG, ARLN, HLA-DPA1, HMGN1, IER2, CLIC1, RNF13, CLIC4, TXN, PHLDA2, B3GNT2, MT-ATP8, SVIL, ATG16L2, FES, DYSF, TOLLIP, WASF2, RAB13, RPS16, ARPC4, ENG, FIS1, F13A1, BHLHE40, UBE2F, ABHD5, EGR2, SH2B3, CASP4, ANAPC16, NIN, ARHGAP45, P2RX1, CLDN23, SNRPG, NRROS, TNFRSF1B, FGR, STAP1, IGFBP2, CSF2RB, NFAM1, MACC1, CTSL, RSL1D1, SKIL, GPR35, CXCL2, EIF3H, RRM2B, PHPT1, ARF6, FKBP2, GABARAPL1, LRP1, CAST, SAMD4A, GLUL, CD9, EID1, ABL2, LSM4, SAV1, EIF4B, KPNB1, MIF4GD, HLA-DPB1, HNRNPH1, MLPH, TCN2, ANKRD13D, ANXA2R, FOXP1, GSTP1, POMP, FMNL2, MYDGF, MRAS, SCD, MRPL43, MANF, CD1D, EEF1D, SPATS2L, CCRL2, PSMB8, CD55, CCNL1, SRI, TRIM5, METTL9, ACOT13, EHD1, ARID1A, SERPINB9, PLAGL2, EIF3F, CYTH1, SLC25A37, ABCA7, IL6R, ABCA1, MAP4K4, TNFAIP2, PDLIM2, ARID5B, ALDH1A1, GNAQ, BST2, WDFY2, CLEC2B, SIDT2, S100Z, PHF11, ASAH1, MIS18BP1, FBP1, ARHGDIB, SELPLG, CCR2, UBA1, C11orf21, LGALS2, RPL37, TFRC, RPL35, MAF1, RPLP0, TUBB, RTP4, MAN2B1, HMGN2, ZFP36L1, NBDY, SDSL, OSBPL1A, GSN, MIDN, UQCC2, TANK, AOAH, NGRN, PET100, GLTP, CST3, PPARG, CD86, HSP90AA1, TMEM140, KARS1, PEBP1, XPO1, ATP6V0B, GIMAP4, HSP90AB1, RPL18, ANXA1, OLR1, HK3, STOM, C11orf58, BRI3, TESC, RNF213, TMSB10, OAS1, MAFF, PPDPF, HDAC9, IMPA2, EMILIN2, AIF1, LMAN1, PLEKHB2, TBC1D10C, GNA13, PFDN1, ATP6V1F, SRSF5, ST13, TRIM8, EIF5B, B4GALT5, MOB3B, MT-ND4, VAT1, POLE4, SNX10, RIT1, RAC2, HINT1, FGD3, COG3, MSN, RPL28, OAZ2, MCUB, NR3C1, IFITM3, MAFB, ANKRD13A, IRF1, SPTLC2, RPS28, ZFAND2A, IL27RA, SF3B5, PXN, JPT1, RAB9A, RPL3, SYNGR2, RPS23, RPL7A, ATP1A1, ANPEP, CLEC12A, SPCS2, ITGAM, HDDC2, AIM2, RAB24, COMT, GASK1B, SIRT7, CNOT8, EMP3, ATP6V1H, TAP2, TNIP1, HLA-A, SAMD9L, C9orf78, C1QB, ZDHHC20, AQP3, LACTB, AIDA, RGCC, SHFL, NFKB1, ECHDC1, SLC1A4, BCL2L1, SLC30A1, CHPT1, RPLP2, WDR74, INPP5D, ZNG1A, YPEL5, DSE, SMDT1, NCKAP1L, IGFBP7, TAOK1, GBP1, DDX17, BAZ1A, ADAR, TGM2, TET3, SLC25A24, RRBP1, RAB11FIP1, PLPPR2, FPR2, FDFT1, CHST12, ID2, SOX4, AGRP, DUSP1, KIAA0040, TLN1, MKRN1, ARPC2, EREG, XRN1, ARMH1, EIF4A2, RPL27, DPEP2, CYSTM1, H1-0, LMBRD1, ANOS1, SPATA13, ENPP2, LPXN, TGFB1, RSL24D1, SCARB2, RBX1, GAPDH, CDA, NAP1L1, PRELID1, ATP5F1A, KCNMA1, RPS13, RBM3, CCNY, SNX6, PLTP, ZBED11, CCR1, NAAA, PHF20, SIGLEC1, PARP10, MYO1F, AP1S2, PLEKHO2, TCEAL9, RRAGC, CD82, BTG3, BASP1, CXCL16, CCL20, FDX1, SEC11A, INHBA, TREM2, POLR1D, ANXA6, DEK, BACH1, OGT, KLHL6, HCAR3, MYH9, TRANK1, DYNLT1, METTL26, ITPRIPL2, CAMK1, CD72, TRAFD1, CCL8, ACOT9, ANXA2, KDELR1, CD40, PTMA, H2AC19, RSAD2, DDB2, GNG2, ANXA4, CTNNBIP1, RBP4, LAG3, CSTB, MT-ATP6, SEM1, VEGFA, SEPHS2, RBMS1, RETN, NR1H3, TOR1B, WSB1, ATP6V1D, CD53, CD36, RPL39, SERP1, ZFP36, PCBD1, CALU, CREM, IER3, SETDB2, BEST1, ATP6V0D1, HERC6, DDX60L, TMEM273, CPPED1, DOCK2, ARRB2, MXD3, MTLN, GDI2, VSTM1, SYNE3, UGCG, UBE2S, GRK6, VAMP8, PABPC1, ESF1, CD37, FNIP2, MKNK2, MAP3K8, RPL29, NUCKS1, MCEMP1, NSMAF, GABBR1, ENO1, PLA2G15, SULF2, HELZ2, LYPLA1, HSPA1A, PHACTR1, TENT5A, CLK1, LILRA1, IL10, ANKRD12, CEBPD, CYCS, HMGB1, PLIN2, MESD, UBE2D1, S100A10, SMARCD3, IVNS1ABP, IL1R2, HESX1, LAMP3, NBEAL2, SRC, DENND3, ARL8B, GMFG, PAPSS1, LNPEP, MT2A, AP2S1, LMNA, NIBAN1, DNASE2, SPP1, LAPTM4A, MRPL40, NRGN, ZYX, SHOC2, IL7R, TLNRD1, NOP10, FAM204A, TSPAN32, MAP3K7CL, GCLM, APBB1IP, RAB20, NUCLEOLIN, MYO15B, PLXDC2, STX10, SPECC1, MARCO, ZNF385A, MGST3, FYTTD1, CITED2, IFI27L2, KLF4, GNG10, C2, CGAS, SPHK1, TPI1, H2AJ, GAA, OTUD1, GOLGB1, SPINT2, EHBP1L1, AP2A1, GM2A, SOCS3, DMAC1, UXT, POLR2E, CHCHD5, CD2AP, HBB, SERPINB1, TM2D2, ATP2C1, ADCY3, MARCHF1, NEU1, FAU, ATP5PB, HNRNPDL, PLEKHO1, EIF3G, PDLIM1, DENND5A, MAPKAPK3, RHOC, TOM1, ZCCHC2, COX8A, ENDOD1, PDCD10, TTYH3, MAPK8IP3, LILRA5, ZNF524, S100A12, GBP4, KLHDC8B, PRKCSH, G3BP1, GNB1, CD300LF, ADAMTSL4, RBM8A, RNF19A, SQOR, PHB2, RPSA, SLC7A8, DDX3X, CD83, TRMT1, SNX18, PPA1, VDAC1, CYP19A1, CD63, CARD16, DEFB1, ATRAID, DDIT4, RGS14, SCIN, AMPD2, ALDH2, NKG7, BAX, RNF130, STAC, CCL13, CCL18, SSR3, PHLDA3, GGNBP2, TMED9, ACTN1, CIAO2B, RGS12, FOS, HLA-E, PNISR, VSIG4, SRSF3, USP11, RASGEF1B, SRGAP2, WDFY1, NRG1, UBB, PFKFB3, MXD1, NFKBIZ, BIN2, CCND3, NEXN, GSTK1, GTF3A, CTSW, NAA50, PLAAT4, CEACAM4, ACTG1, HINT2, PSMB3, AREG, G0S2, PSMA5, ABI3, SLC25A3, HLA-DMB, TOMM5, CAPG, HEXB, PTPRO, MCOLN2, EEF1B2, ENPP4, ZBTB43, ABHD12, ERGIC3, PARP9, THBD, HMGA1, TAGLN, SERPINB2, SLAMF7, NLRP12, HIGD2A, GSDMD, DPYSL2, PPBP, SNX2, PPP2R5A, HLA-DQA2, CNN2, PDIA3, APOL4, OSCAR, CEBPG, PTAFR, NUP214, ARF5, MDM2, MT1M, TCIRG1, PKM, TPGS1, CREB5, SH3KBP1, CDC26, LSM6, FCGR3A, CD33, SCOC, FAM110A, TRAPPC1, C1orf162, ELOB, TMEM123, SLFN11, FFAR4, CYSLTR1, SP100, MARCKS, EDF1, TALDO1, GNB2, ACSL3, ETHE1, GLMP, APOC1, ASGR2, APRT, HSPB1, KCNE3, SECTM1, ZNF706, TMEM154, PPP1R2, NUB1, NDUFB3, SULT1A1, ADAP1, BCL2A1, YWHAE, EPSTI1, CARD9, RPS4X, ARL4A, DUSP3, GNB4, PRSS21, RPS6KB2, SAT1, SAMSN1, NUP62, BRCA2, PDE4B, CD300E, BLVRB, OLFML2B, CDKN1A, ARHGAP25, PTPRE, SLC25A13, HSPA6, MT-ND6, CELF2, MYOF, PHLDA1, CASP7, MAP1LC3B, ERBIN, RPLP1, IRAK1, LTA4H, HCST, RIPOR2, ZNFX1, RAB8B, MRPL17, MX2, MAPK14, TRIM69, SDS, SET, SLC25A19, OPTN, SLCO3A1, PFDN5, CAPZB, CALM1, ARFGAP3, GMPR, SMCO4, ATP6V1G1, UBE2Z, PAFAH1B1, TMT1A, STARD4, USP18, ALDH3A2, PGD, TIFA, SCCPDH, HNRNPA1, SERPING1, CNP, FNDC3B, PCBP2, CKS2, DEF8, ICAM2, TBXAS1, CSTA, IL1B, TMEM256, ZBP1, VCAN, TOP1, REEP4, HS3ST1, MTSS1, PSMB5, COA4, MIF, TYROBP, GIMAP1, DCTN3, CORO1C, ACTB, SF3B2, NPC2, ABCD1, ICAM3, DDX46, UNC119, DYNLRB1, CBR1, CD59, FABP4, SARAF, NTAN1, DENND2D, ABCG1, PSMA6, PREX1, UGP2, STK38, PHC2, COX6B1, RAB1A, SYK, CASP5, FCHO2, MT-CO2, ECH1, ARL5B, ACSL1, HAX1, BLNK, FOSB, PRKCB, RPL22L1, IL27, CMTM3, FKBP4, RPS27A, PTGER4, GCH1, SAP18, TPM4, OTOF, BTF3, SLC1A3, CLU, EIF4E3, MS4A6A, SPSB3, GLRX, LIMK2, CD93, HSPE1, CSK, RBM47, DGKD, CCL3, PLCB2, ASGR1, PFDN2, CMC2, UCP2, HEG1, MGLL, ZNF106, EIF4EBP1, BANF1, RNPEPL1, UBXN11, RPL10, PSMB2, HLA-DMA, PRRC2B, VNN2, LILRB3, ADTRP, RIOK3, IGF2R, PTP4A1, EEF1A1, SMAP2, STX11, XRN2, SSB, CAPZA1, FKBP8, RPS18, GGA2, ARL8A, CD14, MT-ND3, THBS1, SIGIRR, IL10RA, NDUFS7, TYK2, IRF2BP2, CTSC, CIMAP1B, FN1, MTHFD2, ATP2A2, TNF, CCL2, SELENOK, CRISPLD2, SEC61G, SSH2, PPIB, BCL3, RC3H1, RPL24, GNS, SDF2L1, CYRIB, RNF19B, ATP5MG, HACD4, GPD2, FGD2, CAPZA2, MAP4, GALM, ETV7, TMBIM6, BOLA3, PTPN6, FPR1, NPC1, RGS18, AKIRIN2, ZNF581, BHLHE41, B2M, IFI16, CHMP5, RPL13, RAB5IF, YWHAH, RAP1A, CNDP2, IFIT5, RPS5, RSRP1, TLR2, BEX4, LYSMD2, GLIPR2, VMO1, NAPA, IL15RA, SPINK1, RNF5, WDR26, CD163, CXCL11, AGTRAP, RPS8, RPS12, C19orf38, RHEB, JDP2, CITED4, PSME1, NENF, FBXO9, IFI44, HSD3B7, RMDN3, RPL17, ATP5IF1, ARHGEF1, ITGB2, RASAL2, SAMD9, LRRK2, ANXA5, OTULINL, AGTPBP1, EML4, ECE1, CCDC88A, CEP170, PDE4DIP, HERC5, TASL, MT-CYB, APOBEC3G, ITGB1, MX1, EIF4E, ADAM15, AKR1B1, ACOT2, MT-ND5, TSC22D1, ARHGAP30, STING1, SMIM14, LMAN2, TMEM160, SUSD6, TXNRD1, CD80, RPL19, HNRNPU, TNNI2, ZNF467, ZNF267, RIN2, SLC15A3, SORBS3, PLPP3, KIAA0930, CARD19, PSMB4, MAN1A1, SEPTIN11, NCOA7, DHRS4, PITPNA, TNFSF14, ARPC3, RALA, FBXO6, IER5, CMPK2, SLIRP, ZDHHC1, SYTL1, H4C3, ITGAE, DHRS3, TRMT112, CCNI, DEMA1, DOCK5, CYBB, PAXX, UBC, RPL11, CXCL9, QKI, TRIP6, RPL6, UBA52, NDUFB9, DMXL2, NOP53, S100A4, CYTH4, RPS15A, TDRD7, BBLN, ZBTB7B, ST3GAL5, EVL, ARID3A, C1orf54, CTSS, RAB8A, MAP3K1, H1-10, ACVRL1, RHBDF2, RPL5, FAM20A, H1-4, CTSB, TGFBI, C1QA, PNP, MAML2, ALCAM, CYB5R3, PTMS, STX6, PTRHD1, RAB7A, MPP7, CD52, UQCR11, ACP5, GCHFR, CIRSR, RPS2, FAM177A1, PPT1, MYD88, ISG20, CDC50A, FTH1, OAZ1, LST1, OASL, ACOT7, KCTD12, SMCHD1, MBOAT7, CSGALNACT2, PARVG, MAP2K3, IFITM1, CXCL1, INSIG1, KLF13, CACYBP, SLC31A2, PARP12, EIF2AK2, RIGI, PGLS, IRF7, VPS51, MEF2C, SFPQ, KCNQ1, ANKRD28, ZFYVE26, ITGAL, NR1H2, PPIF, TNFSF10, TNS3, PCIF1, GTF2E2, MR1, CD302, RPL35A, SASH3, IFITM2, PLP2, ULK1, TOMM7, PYCARD, ELOC, EIF4EBP2, VOPP1, CHMP4B, NKTR, CST7, IFI27, ATP5MC3, SH3BP1, MGAT4A, ARL4C, PAK1, GNPDA1, DENND6B, SFT2D2, VAMP5, NDUFC1, HAPSTR1, ATRX, CBX6, SEMA6B, CAT, SF1, TFEB, HSBP1, KLF11, ADD3, RPL34, MOB3A, KLF10, RPS3, BLOC1S2, RGS19, METRNL, DNAJA4, ADGRE5, TMPO, VPS26A, SLC38A10, PSMA3, LARP7, GPSM3, CLTC, TGM1, TPR, TMED10, CNPY3, GK, CPED1, PLBD1, PRDX5, CARHSP1, TCF25, TRABD, PSME2, MACROH2A1, DUSP5, TIMM13, RBMX, GBP3, RNF166, UBE2B, TRIM25, ANAPC5, ATP5MC2, SNX8, LDHB, CD69, LTB4R, ABTB1, TMEM51, C3AR1, NAA38, MRPL33, PCOLCE2, NPL, PTGIR, OAF, IFNGR2, SLCO2B1, CD84, CTSA, LUC7L3, MTDH, HSPA8, TAF7, S100A13, TSPO, STAT2, LILRB1, RBM39, HSP90B1, ITGA5, LAMTOR3, RTRAF, ATP6V0C, FAM162A, PLSCR1, CARS2, ZNHIT1, BCLAF1, GAS7, RYBP, SMIM3, RPL36A, ACP2, TAP1, COXFA4L3, FFAR2, PECAM1, MYADM, SLC16A3, SMIM29, MRPS18B, PARP14, DBI, MDH2, MCRIP2, REX1BD, TMBIM1, PIM3, GPBP1, RAP1GAP2, STMP1, TUBA4A, LGMN, EGR1, COX14, RPL12, HLA-DQA1, DENND1A, NDUFA2, FYB1, CLEC2D, HOOK3, DTX3L, CIRBP, DOCK4, CMC1, TUBA1C, EIF3L, ATP5ME, TPT1, KLF3, LAMTOR4, PTPN22, IFIT1, ATF4, VMA21, MRPS34, MED13L, TXNIP, CD300A, STK10, RPS20, ERH, HDAC7, CDKN1C, LGALS1, DOCK10, MIA3, PLXNB2, MGST1, ID1, DPYD, MINK1, LAMTOR1, RASSF1, TM2D3, RPS4Y1, SLC25A6, PADI4, UQCRFS1, TFPT, IFIH1, RESF1, SUB1, GOLGA4, POU2F2, MZT2B, PLXNC1, LPL, HIF1A, TMEM205, ST3GAL1, RPS17, KLF9, DDAH2, C1QC, LILRB2, NACC2, ZEB2, NDUFB5, RPS29, AQP9, GPX4, SPART, HAVCR2, HHEX, ARHGAP26, IRAK3, DGKZ, SDC4, CD47, H2AC6, GRINA, ALDOA, IGBP1, EIF2S3, APOC2, PPIC, FBXL5, CXCL10, JTB, DENND10, ALKBH7, BCL2L13, PNPT1, JARID2, AKAP9, H2BC21, NHLRC3, AZI2, MPP1, CUX1, TMEM176B, TRIB1, GPNMB, CHLSN, CFP, RAB10, EMC7, CPD, FRY, HNRNPLL, RPL37A, MRC1, RRAGD, CXCR4, FMNL1, NMI, MLF2, CAP1, GPR84, TRIM56, ISCU, CFLAR, NRM, TRIM14, RPL14, NAIP, CLTA, PPM1F, CCDC69, ABI1, PTPN1, SRSF9, C5AR1, TMEM170B, CD58, MMP19, ARL6IP4, SHTN1, DST, TLE3, CIB1, PNPLA6, PDCD1LG2, ATP6AP1, GNAI2, GLT1D1, STAT3, NUPR1, APLP2, RNASET2, NME3, RIPK2, SOAT1, RFLNB, RPL9, IL4I1, MLXIP, DHX36, KRAS, MT1G, PRAM1, GABARAP, IFI30, SLC43A3, NISCH, PLK3, TRIM22, GOLIM4, PSMC2, LEPROT, IFI44L, RPL41, RPL23A, S100A11, NFE2, NPEPL1, APEX1, UBALD2, UBXN1, PLEKHM2, POLD4, MT1E, ATF3, DYNLL1, REL, RPS6KA4, EIF2S2, RCSD1, EDEM1, LRRC25, RNF141, IDO1, PELI1, ATP13A3, TXNDC17, RGS2, FLT3, CX3CR1, EHD4, EZR, ERP29, GRB2, RBL2, JUND, SLC2A3, P2RX7, FCGR2B, FCN1, VPS29, IL18, PIM1, JUNB, PYGL

Column: 41421_2020_225_MOESM2_ESM.xlsx-Supplementary_Table_S4-gene
Caption: COVID-19 patients (Fig. 1a). The metadata of these patients is listed in Supplementary Table **S1**  Supplementary Tables
Genes (496): LST1, ATP5F1E, NCOR2, AKNA, NDUFB1, CD2, CCL4, RPL17, CYCS, CD69, SLC4A10, PET100, PRF1, ALOX5AP, CYB561D2, FOSL2, HLA-DPB1, BAZ2A, GOLGA4, GZMM, CXCR4, GSTP1, LTB, PRDX1, ARL4C, BCL11B, NOSIP, FOSB, RSRC2, GIMAP4, PTMS, MBP, TRAPPC1, CDC25B, S100A11, H3-3B, STUB1, TAOK1, ITGB1, IER2, MT-ND4, FLNA, POLR2A, SOD1, CTSW, RBIS, G3BP2, DNAJA1, UQCRH, TERF2IP, S100A8, H4C3, ARF6, EIF3A, SF1, ADAR, MT-ATP6, MTFP1, H1-10, CLIC1, VAMP5, COX7A2, TNFAIP3, FKBP1A, POMP, SQSTM1, RPL28, CSTB, CMC1, XAF1, SLC25A5, SYNE2, LAG3, MT-ND4L, IL2RG, STK17B, HINT1, PER1, TRA2A, DDX3X, RORA, HIGD2A, ARL6IP5, CD74, IFI6, COX6A1, PPP1R15A, ADGRE5, COTL1, COX5B, HLA-A, HERPUD2, PNRC1, PBXIP1, RPS27L, VCP, ANKRD12, DYNLL1, DUSP1, ARPC4, PRRC2C, CD247, ATP5MK, RPL3, ATG2A, MT-CO3, ANAPC16, TOB1, SNRPD2, VIM, TMSB4X, FGR, COX5A, NBDY, TBCA, CHD1, RASA3, MAF, PSME2, EIF1B, CD3D, CD5, NDUFA1, ACTG1, PCBP2, RNF213, PTPRCAP, MYL12A, THOC7, S100A10, ADGRG1, SNX3, C16orf54, MT-CO1, TCF25, SLAMF1, RANBP2, HSPA5, ZNF683, LGALS1, DBI, SAT1, SRGN, CCNL1, ZBTB16, NOP10, EIF3L, BTG1, GDI2, NUCKS1, HSP90AB1, IFITM2, PRR13, RAB5C, RHOC, MGAT4A, RBM4, RBBP6, RNASEK, PIK3R1, SESN1, ID2, ELOB, GBP5, IFITM3, RNMT, GTF2A2, KLRG1, MTPN, ATRX, PPIB, CDKN2D, ANKRD44, KLRB1, MYO1F, B4GALT1, ARL4A, SERINC1, JUNB, KLRD1, TMIGD2, SH3BGRL3, MT-ND3, CALR, ODF2L, POLR2L, EIF1AX, ARPC5L, CSRNP1, UQCRB, TUT4, RSL24D1, GZMA, ATP5PF, ECH1, MT-ND1, ZFP36, IFI27L2, FCGR3A, SRSF10, EIF5A, DDIT4, DDX21, IFNGR1, SYTL3, IRF1, UBL5, RBX1, RPS4Y1, LIMD2, DAZAP2, PTGER2, TMSB10, RPS20, NDUFA13, MCL1, PARK7, TAGAP, C12orf75, NDUFA11, SEM1, MATK, HOPX, KMT2E, NDUFB4, SHISA5, ARPC3, WSB1, FYB1, PHACTR2, ZC3H15, ISG15, JAK1, SBDS, HMGB1, LBH, IRF7, RPL39, MT-ND6, RPS3A, CD48, MED10, NDUFA12, NME3, S1PR5, BHLHE40, PABPC1, NDUFA3, CORO1B, TSPYL2, PPIA, CEMIP2, TXN, HMGN1, SEC61G, SNRPN, OCIAD2, FUS, KLF6, SELENOK, ATP5F1B, GNG5, YME1L1, PMAIP1, FLT3LG, APMAP, RFTN1, UBC, LRRFIP1, PHPT1, ZFP36L2, IFITM1, NDUFC2, AOAH, NDUFB2, UQCR10, MAPK1IP1L, COXFA4, RPL13A, MT2A, TRA2B, NR3C1, CCL5, HMGN3, GPR65, NSG1, PLEK, CEP78, PIK3R5, EIF4A1, VSIR, RPS10, CCR6, CAMK4, SLFN5, VAMP2, CEBPD, PTPRC, RIPOR2, MYADM, NDUFB9, EHD1, SLC2A3, MT-ND5, RUNX3, SRPRA, PSMA1, HMGN2, RBM39, NICOL1, TMA7, EEF2, KRT10, TMBIM4, JUND, EEF1G, NAA10, ATP5MF, S100A9, CD52, TRAPPC5, LITAF, CLIC3, PEBP1, MT1F, KDM2A, MT1X, RPS17, YPEL5, SRSF7, OST4, SNRPA, CCNH, NBPF26, STK4, CAST, GIMAP1, CNOT1, TMEM258, ATP5MC2, ABRACL, MZT2B, DUSP2, MYL6, COX6C, PRSS23, IER3IP1, RPS26, CEBPB, GNLY, ARPC1B, UBE2V1, LY6E, ADRB2, WDR74, HLA-B, HNRNPA0, PYCARD, SPN, IMP3, KLF3, IDS, NCR3, RPS18, SUB1, TNFRSF1B, TXNIP, PFN1, ATP5ME, RNF125, COX8A, RPS24, CTSA, HLA-DPA1, STXBP2, KLF2, SRSF5, ITGAL, SARAF, JUN, MRPS21, P2RY8, LGALS3, RPL41, NFKBIB, AHNAK, ROMO1, SUN2, EML4, MT1E, CDKN1B, CYTIP, CCDC59, SEC61B, CIRBP, RPL13, RPLP1, CD99, CSNK2B, CD8B, RCC1, MT-CO2, EIF2AK2, MT-ATP8, ATP5MJ, ACTB, TC2N, SSBP4, ATP5MC3, CITED2, UCP2, MT-ND2, TSC22D3, GADD45B, RPL27A, TMEM109, PLP2, ANXA6, GTF3C1, ATP5PD, COX6B1, CLEC2D, ARHGAP30, REL, HLA-DRB5, RSF1, ARID4B, DCXR, PRKCH, HP1BP3, MZT2A, TUBA1A, LDHA, PDE4D, SORL1, ITM2B, GZMH, ARL6IP1, PIM1, HLA-DRB1, CREM, ACAA2, GZMK, PRPF8, DNAJB1, ARF1, TGFBR3, SPON2, MT-CYB, NFKBIA, ITGA4, FCRL6, EIF1, CALM3, EPC1, CDK2AP2, ATP2B4, VPS51, DDX24, FNBP4, CRIP1, RPS4X, RHOH, NR4A2, RPL26, TCF7, CCNI, HLA-C, PRP4K, USP36, CALM1, SERF2, PRELID1, BTG2, PPP2CA, RPS27, ISG20, COX7B, MAP3K8, FOS, CASP4, SPOCK2, HMGB2, BAX, CD3E, H1-4, CYBA, AQP3, ATP5MG, SELENOW, RNF149, HLA-E, RPLP0, LSM5, GAPDH, EZR
